Paper: PMC5693681
Source: Rummagene, which extracts columns of genes from supplementary tables. Genes are given as human symbols even where the study used another organism, and not in the table's order.

Column: v1.xml-TABLE_2-Genes
Genes (7): ABCA3 ABCB1 ABCG2 SLC22A1 SLC22A4 SLCO1A2 SLCO1B3
